Paper: PMC10710513 (part 1 of 4)
Source: Rummagene, which extracts columns of genes from supplementary tables. Genes are given as human symbols even where the study used another organism, and not in the table's order.

Column: 41467_2023_43991_MOESM4_ESM.xlsx-Sheet1-Unnamed_4
Caption: total, we determined 228 programs, with 2~8 programs for each cell line (Supplementary Data **1**)  Supplementary Data 1
Genes (124): APOD KMT2A DHRS2 COL1A1 IL1B DSP ANKRD36C LY6D HMMR RBP2 PLK1 CCN1 SBNO1 IGFBP5 TNFSF10 AURKA ETV4 LCN2 SAMD9 AQP3 SLC7A5 OASL DLGAP5 CDKN1A AHSG KRT16 APOA2 H4C3 CDC6 PI3 KIF20A IFITM1 PRSS23 PTTG1 SELENBP1 UBE2S CRABP2 COL6A3 APOA1 SEC16A MACF1 AKAP9 TNFRSF12A ANXA10 UPF1 ANKRD12 S100P MCM6 GOLGB1 LDHB COL1A2 PLAAT4 SPRR1B SELENOM BAZ2B MT-ND2 SPINT2 BDP1 TFF3 SERPINB5 RRP9 FOXA1 CDK1 PRRC2C MUCL1 DDIT4 PLD6 MT1G TOP2A RRM2 CCNE2 TPX2 MAGEA6 CCNB1 COXFA4L2 IFI27 TRIB3 H2AC6 GDF15 GPC3 APOL1 KRT14 CENPU TMSB4X SPEN FAM111B TAGLN KRT19 LAMA3 TAT FXYD3 CXCL8 SLC1A7 NDRG1 CD81 FST S100A2 CYP1B1 SEC61G UBE2C TFPI2 MYC ANKRD1 TCN1 MT-ATP6 DST PIP ISG20 JAG1 PIF1 DDIT3 CCL20 PCLAF NRP2 HPDL ASNS CST1 CDKN2A DKK1 CENPF MMP13 MT2A LRFN4 DDX6

Column: 41467_2023_43991_MOESM4_ESM.xlsx-Sheet1-Unnamed_5
Caption: total, we determined 228 programs, with 2~8 programs for each cell line (Supplementary Data **1**)  Supplementary Data 1
Genes (141): KIF20A PIP SERPINE1 CLIC3 RERG PCM1 GSTP1 TOP2A MT2A AHNAK MUCL1 LAMA5 MT-CO2 BST2 KRT7 CENPF C11orf98 DKK1 PI3 CXCL3 ID1 UCHL1 CDCA7 CHKA IFIT3 CYBA ALDH3A1 DTL EEF1A1 DUSP2 BDP1 EGLN3 SPINT2 LIF PTTG1 MSH6 AEN SLC44A4 SPP1 COL17A1 PRR11 AHSG DDIT4 CDC6 SLPI PHF3 MAGEC1 COL1A2 DNAJB9 ELF3 CDC20 LGALS3 AGR2 S100A9 DYNC1H1 UPF1 CST1 MT-ND2 FBXO32 CANX IFI6 DLGAP5 NOP16 MT1G DDIT3 FAM111B GDF15 AKAP9 KRT5 AQP3 CCL2 ASNS MT-ATP8 LYPD2 KMT2A KIF14 PCLAF H2AC6 LY6D PRKDC PDCD11 PLCXD3 PTPN13 S100A14 FBXO5 CENPE UBE2C RRM2 GPRC5A SELENOP ADCY6 UNG THY1 HMMR MKI67 OASL GCHFR TIMP1 MCM10 CCNE2 S100A4 EXO1 SPINK1 TFF1 GINS2 PILRB PLA2G2A ANKRD36C PLK1 LYZ TMSB4X PXDN FXYD3 LEMD2 CHD8 CA9 KRT14 BNIP3L IFITM2 SAA4 SETX CLSPN GPX2 TSPAN8 CXCL8 TAGLN CCNB1 PPP3CA CXCL1 CLDN2 MAGEA3 AURKA SPANXB1 H4C3 MRPL52 YRDC CTSZ PRRC2C S100P IFIT1 TSPAN1

Column: 41467_2023_43991_MOESM4_ESM.xlsx-Sheet1-Unnamed_6
Caption: total, we determined 228 programs, with 2~8 programs for each cell line (Supplementary Data **1**)  Supplementary Data 1
Genes (168): CDKN2A CKS2 ARHGAP5 PCM1 AHNAK2 ADD1 LGALS1 AQP3 KRT6B AKR1C3 GOLGB1 H2AC6 ZNF695 S100A6 UNG CDC6 BOLA2B ITIH2 CCND2 DYNC1H1 DEPDC1 AKAP9 IFIT3 PLEC TK1 TIMM17B LDHB MKI67 ARL4D CDCA8 CDK6 TYMS NEK2 DST WDR3 CXCL3 AKR1C2 KRT6A ARHGEF12 KLK10 ANKRD36B TOP2A CDC45 GDF15 PHLDB2 LBHD1 DDIT3 KRT14 KMT2E BEX1 MMP1 GAL AFP DLGAP5 PHGR1 OLR1 RAB15 ASF1B UBD AGR2 GOLIM4 IFIT1 EMP3 UHRF1 COL1A1 GOLGA8A KIF1A CHI3L1 AHNAK GNA12 SAPCD2 PLK1 MYH9 PTTG1 CXCL8 PCNA LY6K TMEM265 CCNB1 PMAIP1 TAGLN SBNO1 TLE4 SRARP GOLGA3 GINS2 UPP1 MT-ND5 ANKRD36 SOX4 LCN2 PRRC2C INAFM2 HSP90B1 IGFL2 MT-ND4 KRT5 NUPR1 PEG10 RRM2 EXO1 NRP2 GPNMB FN1 H2AC25 ASS1 TCN1 CHCHD10 THBS1 LGALS2 ISG20 S100P CA9 LAMA1 BMP4 AURKA KIF20A CENPE GNG11 REG4 DDIT4 UBE2C CCNE2 MT-ND3 MZT2B MAGEA2B HMMR FGFBP1 POLD4 RPS16 CDCA5 KAT6B FGG AKR1B1 FAIM2 H4C3 MYC NPIPB5 BDP1 DHFR FABP1 KRT16 FAM111B H1-3 AMOTL2 CXCL1 IFIT2 NIPBL APOD COL5A2 SAA2-SAA4 ITGA4 BNIP3 NSD1 MT-ND6 DSC2 COXFA4L3 SERPINA1 LIF UBE2T UPF1 MFAP5 STK24 FXYD3 BST2 APOC1 XBP1 CDKN3

Column: 41467_2023_43991_MOESM4_ESM.xlsx-Sheet1-Unnamed_7
Caption: total, we determined 228 programs, with 2~8 programs for each cell line (Supplementary Data **1**)  Supplementary Data 1
Genes (169): CCNB2 BAZ2B CDC20 HMGCS2 SLC7A5 NIPBL RRM2 IGFBP5 ANKRD37 CCN1 CENPE DYNC1H1 GPX1 TMCC1 MYL9 CCNQ H4C3 KPNA2 HUWE1 S100A16 EXO1 PRSS1 TK1 ESCO2 PCLAF COL1A2 STC2 MT-ND1 IL32 CDC6 PLAAT4 APOA1 CLSPN LCN2 TNFAIP2 PLEC ZFC3H1 HSPA5 ZBTB20 KLF6 FOXA1 GSTA1 MT-CO3 CDCA8 TBL1XR1 MYOF LGALS1 CXCL2 KRT20 IGFBP6 KRT5 CENPF ANKRD1 TRIB3 PLK1 CXCL8 TOP2A S100A14 AURKA S100A9 FAM111B SERPINB5 CYB5A NCF2 ZFHX3 KRT8 GOLGB1 UBE2C ANXA9 FABP1 GAL ZWINT ASPM SPEN ASF1B ACTA2 CYBA KRT17 CCNB1 RGCC RSRP1 TPM2 CST3 TYMS PTK7 CXCL1 CDKN1A MMP12 PRRC2C COL2A1 FBXO5 HJURP KYNU MT-ND5 FEN1 H2BC5 DIAPH1 WDR3 SAPCD2 MCM5 MT-ND2 DSCC1 ARHGAP5 CRABP2 DEPDC1 LOX AREG FST DUSP2 APOH S100A10 POLR2A BNIP3L INHBE MSH6 ANKRD36C GOLGA4 PRKDC TWNK IFI6 ASNS ANKRD12 AFP CDCA3 TXNDC17 ISG15 FABP5 DSP H1-4 CMTM3 NCOA3 CDK1 KIF20A TXNIP NLN PLAU CST4 SLC33A2 GABBR1 CKAP2 DLGAP5 DKK1 KIF14 LUM RSAD2 PLPP1 S100A2 MAGEA12 CCNE2 ANXA1 FYB1 SACK1D CKAP4 GC PEG10 PCNA KLK8 MBNL2 XYLT2 AQP3 DST RPS4Y1 H2AC6 DNAJC15 WARS1 E2F8 ZNF770 UNG GPX2

Column: 41467_2023_43991_MOESM4_ESM.xlsx-Sheet1-Unnamed_8
Caption: total, we determined 228 programs, with 2~8 programs for each cell line (Supplementary Data **1**)  Supplementary Data 1
Genes (176): HERPUD1 KIF20A CTSZ GPRC5A PSMB10 HECTD1 FN1 ATAD5 H2AC20 HMGB2 GDF15 CRYAB ANKRD36 LXN CCN5 S100A14 ANKRD36C ANXA1 APOC3 AGRN AKAP9 YRDC EGLN3 TOP2A FAM111A PCSK1N MCM4 LGALS1 STC2 ESCO2 LMNB2 MMP1 ODAPH HSD17B2 PYCR3 CEACAM6 PRRC2C KRT19 KIF14 ATRX MT-ATP8 DTL PTGS2 S100A6 KRT8 MX1 G0S2 DLGAP5 ARSJ MT-ND1 DDIT3 ATAD2 KLK10 SPARC SNRPF RRM2 ITGB4 CLSPN TSPAN1 CCNB1 SNCG FLNA ZC3H11A TPX2 SPTBN1 SAA1 PTTG1 KRT15 SMPDL3A MT-ND5 ANKRD1 HMMR BOD1L1 CRIP2 PEG10 RRS1 CCND2 MACF1 ARHGDIB H1-4 S100A4 C3 TRPS1 ANLN ASPM S100A9 BNIP3 VCAN MAP1LC3B NDRG1 KRT6A ASF1B CXCL2 TCF4 TFF1 ID3 GPNMB WNT16 AQP3 CKS2 FABP1 GOLGA8B ID1 FOS NUSAP1 RPS27L UBE2C DHFR PLOD2 PLK1 TCF19 SACK1D H1-3 SEC24C PAGE1 CCL20 CCL26 BBX WARS1 CTHRC1 IGF2 CDC20 CDK1 HES4 SOX4 LGALS4 FSTL1 COX5B CCNE2 GULP1 S100A10 RBP1 SPEN NSD1 TRIB3 AURKA GSTA1 IFIT1 IL32 TPM2 TMSB15A CST6 ARHGEF12 EXO1 LY6D ELOVL7 IFI44 DEPDC1 SERPINA1 SERPINE1 ZKSCAN1 PCM1 MND1 MT-ND6 PCDHA5 PCLAF PLPP5 BDP1 FMN1 MT-ND4L CDKN2A WDR43 LIN7A HILPDA NMU FBXO5 CDCA3 GTF2I ADCY6 FEN1 CDC45 DYNC1H1 EEF1A1 C1R MT-ND4 CRIP1

Column: 41467_2023_43991_MOESM4_ESM.xlsx-Sheet1-Unnamed_9
Caption: total, we determined 228 programs, with 2~8 programs for each cell line (Supplementary Data **1**)  Supplementary Data 1
Genes (173): FGF19 SRRM2 MT-CO1 BCLAF1 TASOR2 HERC5 RBP1 GNG11 CDK1 DIAPH1 AURKA BCHE ONECUT2 CD70 TFF3 TSPO PHGR1 SON DDIT4 SDC4 PIGR CRABP2 BDP1 NUSAP1 AHSA1 AHNAK KRT17 CENPF DLGAP5 MX1 CRIP1 GTF2I MT-ND5 EEF1A1 EXO1 ITGA6 SRGN FBXO5 CDC45 PILRB H4C3 RRM2 ACTG2 LCN2 ACACB NEK2 TNFAIP2 GTSE1 ESCO2 NOX1 MT1G APOA1 DSC3 FEN1 SACK1D ZNF217 PRRC2C TM4SF1 UPF1 ANKRD36 HMMR CENPA ARG2 PCDHA11 BIRC3 CALML4 PNRC1 INSIG2 BCL9L SETX USP34 ALKBH2 NPIPB5 SH3KBP1 SPTBN1 BOD1L1 IFIT3 FGG CENPE AP2A2 H1-2 RAD51 KRT6A SLC27A3 ASPM CKAP2 TPM1 TFEC SAT1 ARHGDIB CDC20 KISS1 TOP2A HP ATRX PLK1 GDF15 MT-ND2 CCNB1 CENPU ARL6IP1 CCL20 MT-ND4L SLC2A1 SCGB2A2 SFN S100A4 CD9 ZMYND8 CCN1 SLCO4A1 LAMA1 KIF20A PTGES TCF19 CXCL12 ID3 COL1A2 ANXA3 NPPB RANBP2 MT-ND6 LRP4 IL20 CLSPN ASF1B LMO4 EPS8 CNN1 S100P RBP4 H1-4 PCNA ALDOC CITED2 MAGEA2 TMEM216 CCNB2 SLPI RARRES2 KRT19 FAM111B GINS2 PCOLCE ALB MCM6 TMEM250 SPTSSB MZT2A S100A11 EREG GABARAPL1 DNAJB9 BAZ1B TWNK HERPUD1 COL4A1 IL7R MRPL41 MCM10 MYOF CST1 MCM5 DSCC1 RARRES1 DSP CCL5 UBE2C CREBBP LPP CMTM8 TPX2 MT-CYB

Column: 41467_2023_43991_MOESM4_ESM.xlsx-Sheet1-Unnamed_10
Caption: total, we determined 228 programs, with 2~8 programs for each cell line (Supplementary Data **1**)  Supplementary Data 1
Genes (176): SULT2A1 TOP2A DDIT3 PRC1 HERPUD1 NEK2 TPX2 ATP6V1B1 TYMS H2BC21 UNG CDCA3 DTL PIMREG BDNF SPDEF SLC6A14 LGALS3 LGALS2 SYNE2 SELENOP IFI44 AQP3 MGA LY6K SMG1 PRSS2 PTTG1 F8A1 SPINT2 PRR11 CTSZ IFIT2 GINS2 KRT7 FBN1 KRT8 PSPH CENPF KLK6 SACK1D UPK3BL1 BPTF ESCO2 NENF H1-4 SPINK1 SNCG HMGCS2 MT1E CCN1 GTSE1 ICE1 MGP CENPU NOP16 GSR FXYD3 IL33 GOLGB1 TRIB3 ADAMTS1 SEC24C MKI67 PLAC8 AZGP1 ATAD2 ZNF770 COXFA4L2 DKK1 CANX CCNB1 FBXO5 CDK1 UBE2S WFDC2 TMEM250 CST7 MT2A AREG AKR1B1 EXO1 BRIP1 PTX3 CXCL5 PSMG4 CDCA8 RRM2 HMMR PGR CDC45 CA2 HSPB8 TFF2 KIF20A ATP5ME CD2AP MYH4 IGFBP6 TFF3 RELN S100A14 TMEM45A CSAG1 APOE TOMM5 TWNK UBE2C PNO1 H4C3 WNK1 CRABP2 MT-ND1 KLK5 CCL20 SGO2 BST2 MT-ND3 HTRA1 DOC2A CD81 POLR1G RRS1 PLK1 TXNIP KIF2C VCAN ASPM ACTA2 AKAP9 CDC6 ADIRF MCM6 MT-ND6 UTP20 PRRC2C LDHB MCM10 PROSER1 EEA1 PCOLCE KMT2A KCNH5 DLGAP5 DDIT4 HOPX KMT2C ROR1 GOLGA3 GADD45A IFRD1 PRP4K MT-ND4L TACSTD2 MUC20 PCLAF GSTA3 TPM2 PLOD2 CXCL1 CPA2 HELLS RRP36 AMACR QPRT HBP1 ANXA3 EGFR ANKRD50 OASL GSTP1 PCNA KRT13 IL24 DEPDC1 HSPH1

Column: 41467_2023_43991_MOESM4_ESM.xlsx-Sheet1-Unnamed_11
Caption: total, we determined 228 programs, with 2~8 programs for each cell line (Supplementary Data **1**)  Supplementary Data 1
Genes (177): RBP4 IFIT2 VPS13C PIMREG LTB MCM3 TOP2A KIF14 AURKB IL32 CFH TSPAN1 RRM1 LAMA3 PPP1R15A KLF10 GPRC5A ANKRD36C MT-CYB LAMP3 ASPM MCM6 IRAK1 PERP ANKRD1 CLU AQP3 MT-ND4 VAX2 SPDEF SGO2 PSRC1 CLSPN BASP1 BLM AGR2 FSTL1 CDKN2B DYNC1H1 HMGB2 PPARG JUND ZNF106 POSTN DDX3X CENPE MND1 YRDC GOLGA4 TNFAIP3 NOPCHAP1 DLGAP5 COXFA4L3 CKAP2 ATAD2 CDK1 CCNB2 MAK16 POLR1G MX1 NEK2 CDCA8 AKAP12 DST DIAPH1 GOLGA8A KRT19 SERPINE1 PLK1 ANXA1 DHFR EEF1AKMT4 ADIRF CDH1 H1-4 RIGI UBE2C FGFR4 F2RL1 ANKRD18A RAMP1 FAM111B PRRC2B ZFC3H1 RNF43 CALB1 UHMK1 CCNB1 MCMBP KIF20A KLK8 IDS TMEM141 CXCL3 SAMD12 HMMR SAMD9 LGALS4 CCNE2 RAD51 COL12A1 CRIP1 PATJ LAMC2 NDUFB1 MCM4 PRMT3 NDRG1 KRT13 SBNO1 FXYD3 FBXO5 TPX2 CDC6 POLR3K DDIT4 NIPBL ANKRD36 FEN1 RBMS2 DTL CD24 CDH17 PDCD2L NPPB BST2 ARL6IP1 STK24 BIRC7 CDK6 MACF1 H3C8 MT-ND4L SLPI CENPF NDC80 H4C3 NPW TYMS NUPR1 VSNL1 OAS1 MGST1 MT-ND2 RRBP1 MT1X CLDN4 DNAJC15 CSRP3 EFNB2 PRRC2C CDC45 GCN1 IGFBP3 NKD1 DSP KMT2E LGALS2 PRR15L FGB BPTF ESCO2 DEPDC1 SLC9A3 TPM2 SRARP IFITM3 SMARCC1 IER3 KLF6 TESC GNG11 ID2 XBP1 AURKA DKK3 TOR1AIP2

Column: 41467_2023_43991_MOESM4_ESM.xlsx-Sheet1-Unnamed_12
Caption: total, we determined 228 programs, with 2~8 programs for each cell line (Supplementary Data **1**)  Supplementary Data 1
Genes (180): CDK1 URGCP-MRPS24 H2AC19 SERPINB2 KRT81 ARHGEF12 TNFSF10 ZNHIT6 C4BPB AGR2 PSAT1 IGFBP4 SPARC UPF1 DLGAP5 HERC2 RRBP1 CPA4 ATAD2 DHFR CHAF1A WDR76 CENPU ASNS PLA2G2A IGLL5 COL14A1 HTRA1 CPS1 SPEN MT-ND3 H2AJ GOLIM4 S100A9 S100P CCNB1 TNFAIP2 PCK2 KRT13 PNMA6E KRT17 BDP1 KLK7 CAPN8 PKMYT1 APOA1 ISG20 MT-CYB ARID5B TMEM250 ARL4A COL6A3 MCM10 MT-ND4 CENPF IFITM1 DSCC1 PRKDC BPTF ANKRD30B CCN2 KRT15 IFI27 TYMS AURKA BST2 ASPM CDC45 CDC6 TPX2 PRRC2C VIM PHLDA3 ANGPTL4 MT-ND4L TLK1 CENPE CKS2 IL32 CCNB2 AHNAK2 MT2A TOP2A ESCO2 PSG4 CDCA8 PCLAF CEACAM6 H1-5 RRP9 UBE2C JMJD1C AFAP1 ADM LUM SHPRH TUBB2A HYOU1 PLK1 DSG3 CDK12 EPHA2 TTR TMSB10 MYL12A RRM2 THRAP3 EXO1 GAL MGP ATP2B1 EEF1A1 KPNA2 RIF1 GAGE1 KNSTRN ANKRD36 CHML MT1A ZG16B TIMP1 RIGI GTSE1 ALOX15B COL6A1 FABP5 XAF1 DDIT4 CDCA5 NOP16 IFIH1 PRC1 USP34 FBXO5 ARLN FXYD3 H3C10 IFI30 TSTD1 NR2C2AP HMGB2 SPINK4 PTTG1 USP53 MYBPH H2BC5 SGO2 GNG11 ENO2 SACK1D CSAG1 CDCA3 CENPA TSPAN1 RASD1 SEC16A GPI CHI3L1 APOE ADD1 WASL ATAD5 NDC80 KIF20A KRT7 HMMR NDUFB2 CYBA ANKRD17 FAM111A SCG5 MCMBP ASF1B ARHGAP11B FN1 CCL20 AREG FEN1 ADAR PCNA

Column: 41467_2023_43991_MOESM4_ESM.xlsx-Sheet1-Unnamed_13
Caption: total, we determined 228 programs, with 2~8 programs for each cell line (Supplementary Data **1**)  Supplementary Data 1
Genes (174): TNFRSF6B SLC25A18 S100P VIM ATAD2 IL32 XAF1 S100A4 MMP10 FGA CARD9 PUS7L SPINK8 TAGLN KNSTRN EDN1 H2BC11 CCDC6 AKR1C2 KRT81 PMAIP1 PKIB RANBP2 NDUFAF4 CCNB1 EGFR AQP3 RASSF5 TSLIG3B MCM5 ENTR1 KLK5 SAMD9 BBX TNFSF10 MCM10 SDF2L1 SLC2A3 NFKBIZ HMMR GTSE1 DST CENPA ASH1L ZFR RFC3 NSD1 MT-ATP6 DICER1 PCDHA12 DDIT3 EMP1 ZFP36L1 UBE2C FAM111B AFF4 PRRC2C VPS13A UBE2S KLF4 RRM2 CTSZ DLGAP5 CDC20 MT-ND6 KIF2C GSTA2 PLA2G2A NCOA3 MCM2 CDK1 NOX1 EXO1 CDCA8 MACF1 TENT5A LYZ FBXO5 CDH7 P4HA1 CXCL2 CXCL1 PRR11 SPINK4 ZNF106 PCLAF RARRES1 CEACAM5 PLGRKT ATF3 SPPL3 PDXK EEF1A1 KRT18 BEX2 SMIM22 IFI44 FXYD3 PSRC1 GADD45A SH3BGRL3 ASF1B COL4A2 KRT7 ZNRD2 SLC16A4 H4C3 H2BC5 SMARCC1 AHNAK2 PHLDA1 SPARC TOP2A TM4SF1 MASTL CDCA3 CKS2 MCM6 IGLL5 CREBBP WDR76 IGFBP7 HMGB2 PIM3 PAK1IP1 HELLS PCNA COTL1 LUC7L2 SNRPG MYOF LYPD3 UHRF1 NUCB2 BMPR2 TMEM265 EEF1A2 REG4 TTR IFRD1 ATP10D GSTP1 PCK2 ASPM G0S2 TAOK1 C3 DEPDC1 SULT2A1 GOLGA4 NEK2 LOX DUSP9 HIPK2 AGR2 MT-ND2 RCN1 LCN2 MCM3 FEN1 TPX2 OSBPL5 COL6A2 ASS1 PRR15L UACA BIRC5 PSCA RMI2 CDC45 ZFP91 LAMC2 CCNB2 ARL6IP1

Column: 41467_2023_43991_MOESM4_ESM.xlsx-Sheet1-Unnamed_14
Caption: total, we determined 228 programs, with 2~8 programs for each cell line (Supplementary Data **1**)  Supplementary Data 1
Genes (184): HMMR ARHGAP5 GRPEL1 CRIP1 TNFRSF9 HECTD1 P4HA1 BRCA1 ARF4 AKAP9 GPNMB LY6D HTATIP2 IGFBP7 NKTR COL3A1 DTL MCM10 E2F8 FKBP11 NOP16 UBE2T H2AJ TFF3 CCNB2 PMAIP1 LGALS7B SMC5 LUM TPX2 CLSPN CDC6 QPRT BPTF KRT19 GINS2 DGKD DEPDC1 PCDH7 PHPT1 IFITM2 KLK6 PNO1 IL33 SERPINH1 GTF2I UNG PTTG1 CALML3 AKR1C3 DSP PCLAF FBXO5 MRPS24 UBD HYOU1 CD81 NKAP NUSAP1 INHBA KIF20A ORM1 HNRNPH1 SLPI ANLN UBE2C ITGA11 SNX27 TGIF2-RAB5IF PRSS3 CDK6 CEACAM5 ARL6IP1 DST OSBPL8 ANP32B MT-ND5 RABEPK CHML CENPE KLK7 CDCA5 ISG15 HMGB2 MT-CYB NDC80 ZKSCAN1 GAGE12J KRT14 FHL2 PRR11 PCNA ONECUT2 RAD51AP1 FAT1 SULT2A1 CLIC3 TFF1 GALNT7 FAM111B FBP1 POLR1C SDCBP GEMIN5 S100A2 ESAM CCNE2 IQGAP2 CCDC6 SYNM MCM5 TSPAN8 ZBTB38 ABAT ZWINT GPX2 CDC20 LGALS3 DDX6 IL6 ESCO2 GOLIM4 TMEM163 IL18 DLGAP5 SPON2 NPIPB5 GSTA1 MT-ND2 WNK1 SLC7A5 MT-CO1 CENPF MATN3 CXCL8 AADAC PIMREG CALML5 ABHD4 CENPA ETS2 TMEM40 TCOF1 SLC38A1 HNRNPD ALDH2 CMKLR2 DHRS2 TAF10 NEK2 HPCAL1 PSAT1 SLC7A1 FAM111A F8A1 TCF19 KIF14 ASF1B CKB CDC45 HILPDA MYC CENPU TYMS FEN1 CDCA3 ANKRD36B EXO1 MT-ND3 MXD4 VRK1 ZG16B CCNB1 PCDHA8 TMEM86A CDKN3 MT1X S100A9 NKD1 SLC7A11 LTB SRRM2 OGA IFITM3

Column: 41467_2023_43991_MOESM4_ESM.xlsx-Sheet1-Unnamed_15
Caption: total, we determined 228 programs, with 2~8 programs for each cell line (Supplementary Data **1**)  Supplementary Data 1
Genes (186): PCDHA6 CDKN3 NOLC1 GSTP1 VEGFA APOBEC3G RAD51AP1 FASN RPS27L PRC1 NKTR UBE2T SMIM1 PRR11 ISG20 THBS1 CHD4 BAZ2B MT-ND3 APOC3 NOL8 BOD1L1 ANLN TPX2 IQGAP1 DDIT4 S100A9 UBE2C ATAD2 CDCA8 JMJD1C BMP4 GSTA3 CDC6 CXCL8 ELF3 PUM3 MT1F UTP14A OLR1 CCNE2 KNSTRN PTTG1 KMT2A HLA-B FOXA1 CHD9 ARID4A CDCA3 CLSPN CSTA NRP1 APOL1 DIAPH1 MT2A MCM4 H1-0 CCND1 BOP1 IFIT2 CD74 IGFBP7 ANKRD36C MRPL41 RNF168 TK1 SVIL SLC3A2 MT-ND5 SOX4 FOSL1 ITGA6 INPPL1 ZFHX3 TOP2A FGFBP1 CGA IGFL2 CRABP1 ONECUT2 TMEM40 TSR3 AHNAK INSIG1 BGN GOLGB1 ANKRD11 H4C3 IL32 CENPF KAT6A TXNIP TPM4 HOXB13 PUM1 IFI6 AREG CENPU SERPINA6 ACAP2 IGF2 DSP TPM1 ATP5MK NUSAP1 C1S PCNA PTPN11 CCN5 TSPAN1 MCM6 PRSS2 PNO1 ILF3 RRM2 KRT7 MCM10 ZNF37A MAL2 DSC2 MBD2 PIEZO2 CDK1 COX6A1 SMG1 ZBED6 PRSS23 LGALS1 ERRFI1 C21orf58 MVP ENTPD8 BPTF SLC7A7 HMMR ASF1B OSBPL5 UHRF1 IGFBP6 UNG FBXO5 TNRC6B MXD4 CKAP2L CISD3 JCHAIN BNIP3 KIF20A SACK1D ZYX SGO2 OLFML3 GOLGA8A PLEC LMTK3 SPANXC LCN2 MANF CDC20 PDS5A DEPDC1 SNCG KRT6A CDA CD44 NDC80 GABBR1 CCNB2 DUSP14 GTSE1 MCM5 DST S100P MT-ND4 CDC45 PLK1 DKK1 PSRC1 MPRIP LSM10 EXO1 PIMREG KDELR3 MT-CO1 TYMS BAMBI

Column: 41467_2023_43991_MOESM4_ESM.xlsx-Sheet1-Unnamed_16
Caption: total, we determined 228 programs, with 2~8 programs for each cell line (Supplementary Data **1**)  Supplementary Data 1
Genes (184): SSR4 NEK2 BMP4 NCOA7 FGFBP1 HELLS UBE2C SYCP2 TAOK1 JUN TUBA1A ASPM NRIP1 SPTBN1 NKTR HMMR CLU PHLDA2 PCNA GMNN CCNE2 RBM19 AKAP12 UHRF1 PRC1 UBE2L6 MDK MCM3 UNG HCAR2 KNSTRN CRABP1 CDC45 COL1A2 EXO1 PCDHA7 TPX2 SLC27A5 FHL2 ZWINT SMPDL3A CENPA AHNAK SLC2A3 CDKN3 CLDN1 COL1A1 CDK1 DDX6 NUF2 SON MAP1LC3B SLPI PMAIP1 KIF14 SDC2 TMEM97 RIGI QPCT MT-CO3 ALDOC SEC24C EMP3 PRKDC CALD1 SERPINE2 SEC31A NAA15 EFNA1 PYCARD GTSE1 CCDC86 SACK1D ALPP RAI14 HMGN5 HOXB7 FXYD3 AFP FEN1 CENPE PIMREG MT1E PSMC3IP BIRC5 PRKAR1B MT-ND1 AURKB MCM4 CTNNA1 CCN2 NTS ITPR1 MCM2 ZBTB38 CDC6 AKAP8L GCN1 KMT2A CKS2 DNLZ MATN3 PIK3R1 AGR2 TTR GEMIN7 DUT PIK3C2A ATAD2 ITGB6 VIM MFAP5 MTFR2 HECTD1 CLSPN TMEM14B FAM114A1 PKMYT1 RPS2 UBAP1 CKAP2 PDCD11 CDCA8 NCOA6 THBS1 CTSD MAP1B ZC3HAV1 TNF TFAP2B TPR DSP KLK10 PSMD2 RAD51AP1 SGO2 PLAC8 OSBPL8 SERPIND1 JMJD1C TWNK TFF3 BPTF CD82 ZNF593 FBXO5 CENPF DIS3 RANBP2 PCM1 MAL2 EREG RFC3 DTL AK4 LY6E CKAP2L CA2 MARCKSL1 RPS16 E2F1 CENPU CLCN7 WDR3 MX1 CLDN7 PAGE1 SELENOM GLRX5 TTC3 IFITM3 DNAJC15 HMGB2 PI3 ZNF292 CRABP2 UBE2H VPS13A MT-ND4L AFF4 PSCA CAMTA2 ARID5B DUSP6

Column: 41467_2023_43991_MOESM4_ESM.xlsx-Sheet1-Unnamed_17
Caption: total, we determined 228 programs, with 2~8 programs for each cell line (Supplementary Data **1**)  Supplementary Data 1
Genes (182): FN1 TCF19 IPO4 RND3 SACK1D MAN1A2 TNFAIP3 TIMP1 CD24 NT5C3B CDCA3 MDK CKB GOLGA8B DSCC1 GAL BRF2 DTL CHD8 ANXA3 CKAP5 IGFL2 AKR1C2 CDCA8 CYP1B1 BRCA1 EREG AR UXT KMT2A LYZ KIF20A CDC42BPA GTSE1 TFF1 ZKSCAN1 LYAR PCNA SAPCD2 ALKBH2 ATAD2 KIF2C MT-CO3 IGFBP1 MT-CYB ZC3H12A COL12A1 BOLA2B BDP1 IGFBP5 MCM4 ASPM FILIP1L NLE1 PROSER1 IFITM2 PRKCI MCM6 HERC5 SAT1 NUF2 IFI6 PCDHA9 DHRS3 TBX3 GJB1 LY6E BCAS1 TOP2A WWC2 ZNF121 ESCO2 CDH17 SDC4 RAD51AP1 OCIAD2 BAZ1B ZNF395 KRT4 DCN PSMB9 PSAT1 NEK2 KNSTRN LSM10 NOP16 H2BC11 GTF3C1 TBC1D4 GOLGB1 IGFBP3 EEF1AKMT4 SBNO1 RNF186 TMEM156 KPNA2 TCEAL8 SERPINB1 IL32 SHB TBL1XR1 CDT1 TNFRSF12A SAMD9 H1-2 DDX21 PSRC1 TMEM263 NDC80 PRAP1 MYL9 PLEC PRKDC IFI27 DLGAP5 TNC IFIT1 POLD3 RAD51 CKAP2 CALML5 AREG PRC1 SPINT2 PANK3 CENPQ SLC16A3 CENPE IL1RN NDUFA12 TRIM56 RAB3B AURKA CASP8AP2 CKS2 AGPAT3 TSPAN1 TLN1 SLC2A1 NIPBL LCN2 INHBA PHIP CDKN1A MZB1 HAUS7 PKMYT1 S100A6 PGP MMEL1 CDC20 GSDMB KIF20B RFC4 OAS1 SOX4 BIRC6 PHLDA2 MT-ND1 MAP1B GNG12 NUSAP1 RANBP2 BIRC5 CP DPH6 CENPU KYNU KIF2A PTHLH DEPDC1 H4C3 ERO1A CDCA2 PXDN ASF1B OGA CDCA5 PIMREG MAD2L1 CXCL8 CENPF

Column: 41467_2023_43991_MOESM4_ESM.xlsx-Sheet1-Unnamed_18
Caption: total, we determined 228 programs, with 2~8 programs for each cell line (Supplementary Data **1**)  Supplementary Data 1
Genes (183): CDK12 CDC6 H4C3 NUF2 AURKB USP34 DUSP6 ADD1 EXO1 COX4I1 INSIG1 TYMS TMEM86A SLC1A3 HOXC8 H2AC17 NIPAL1 DLGAP5 PRSS23 RAD54L COL27A1 INSIG2 CERT1 ASS1 SPEN TOP2A PRSS3 WDR72 MCM6 NDUFA11 CLDN1 PUM1 GTSE1 GPX2 CST7 MT-ND2 DTL RND3 CTSZ CCNL2 FGF2 CRABP2 CD81 DNAH14 PLAUR SPC25 MT-ND3 S100B SETX KLK6 DYNC1H1 PTGES MAP1LC3B YY1 ACTA2 CEACAM5 GDF15 KIF2C UBE2C HILPDA SCD DEPDC1 PSMB10 TSPO CAPN2 SDCBP2 SERPINF2 SLC7A11 PIK3R3 CENPE CDK1 LOX VIM CDCA3 KIAA1586 CLCA2 HMGB2 MT-ND4 TCF19 EEA1 CDCA2 NEK2 FAM171B MKI67 MGP TPX2 AKAP13 GFPT2 CCL20 RIF1 YPEL5 CRIP1 XAF1 TBC1D4 ASPM POLD3 SLC38A2 PSMG4 TACSTD2 ZWINT CSTA BAZ1A UBE2T JAG2 KIF23 KRT17 MT-CO2 INS-IGF2 ITPR2 CDC20 CDA COL4A1 PSRC1 CDCA5 CNIH3 SLC27A5 CLIC3 KRT19 GOLGB1 DDIT4 RAD51 GINS2 PPP1R1C CCNB2 HIPK2 IL1RN MT-ND6 PTPN11 ZFP36L2 KLK5 ROCK2 DHRS2 BLM PFKP CENPF PPFIA1 PLAAT3 TSPAN1 RRP9 KPNA2 RNMT RPS16 OASL NUSAP1 CXCL10 RANBP2 PCNT KIDINS220 IFITM2 TGFB2 BIRC3 PUS7L BBLN TFEC GPC3 DSCC1 SQOR S100A4 PSMC1 AMACR CDKN3 ERRFI1 FBXO5 CENPA SVIL SEC24C LOXL1 PPL ATAD2 PCNA SH3BGR COXFA4L2 MCM3 NCOA3 TRAPPC6A NDC80 LGALS1 ASF1B JUN KDM5B SURF6 AASS CDCA8

Column: 41467_2023_43991_MOESM4_ESM.xlsx-Sheet1-Unnamed_19
Caption: total, we determined 228 programs, with 2~8 programs for each cell line (Supplementary Data **1**)  Supplementary Data 1
Genes (189): ITGA6 HUWE1 UBE2S COL1A2 LCN2 SPINK1 ADIRF GADD45B CDCA8 NDUFAF4 CKAP5 S100P GTSE1 PLSCR1 SEC16A PSRC1 MDM2 ZNF800 SNCG ARHGAP11A H1-2 ICAM1 ATRX FADS2 PRC1 DUSP4 CLDN3 ARF4 LGALS3 SRARP FNBP4 NEK2 RASL11B NFKBIA CAB39L ANKRD36C IFRD1 PLAC8 TM7SF2 AKAP9 ARFGEF3 PCDHAC1 ELOB XBP1 ZC3HAV1 AGAP1 MKI67 IRF6 MUC2 WARS1 KRT19 WDR76 CD81 DAAM1 MYH9 RAD51AP1 GINS2 CEP350 ELF3 CRIP1 EFEMP1 H4C3 MGP COXFA4L3 ASF1B TMEM265 TSC22D1 CDCA3 EMP3 TRIM31 S100A2 RHOBTB1 UCHL1 COL6A1 FGFBP1 LY6D POLR3G FAM111B NRN1 TCF19 CENPE OSBPL8 APCDD1 PCOLCE MT-ND4L PCNA MT-ND5 UNG SERPINE1 CDCA5 TPX2 AKT1 AKR1C3 ZNF704 NUSAP1 MT-ATP6 RPP40 HJURP MCM4 TMPRSS4 TASOR2 IFITM2 ATP13A3 CENPF ACVR1B CD14 USP37 DPT SGO2 ERRFI1 NMU PRSS3 TMOD3 DIMT1 AURKB KRT17 TPD52 GAGE12J IGFL2 GDF15 SYNE2 DEPDC1 KDM5B POLD3 CD9 ANKRD18A NUDT4 PTN NUF2 FEN1 APOD BORA GATM NSD1 SMIM22 PRR11 SMG1 ARL6IP1 CIAO2B PURB CCNB2 TLK1 EEIG1 ESRP2 CORO7-PAM16 TSNAX CEBPB SERPINE2 BDP1 H2AC19 GALNT7 SPDEF KIF18A BRCA1 SRRM2 GJC3 BID MCM5 KPNA2 KRT14 ARLN DLGAP5 ASPM KRT8 EEA1 CDC45 CXCL5 RABEPK SVIL LYRM4 STC2 SLC33A1 SRGN PEG10 ATAD2 MT1E MT-CYB NOC3L ERO1A PIMREG BOD1L1 SENP6 KIF2C VPS13A C4BPB NOPCHAP1 S100A16 HELLS TNFRSF10B

Column: 41467_2023_43991_MOESM4_ESM.xlsx-Sheet1-Unnamed_20
Caption: total, we determined 228 programs, with 2~8 programs for each cell line (Supplementary Data **1**)  Supplementary Data 1
Genes (190): KHDC4 PLPP5 GFRA1 DTL F3 RRP9 KISS1R MT1F NDUFAF4 GOLGB1 FBXO5 LGMN NUSAP1 CCL28 RRBP1 AZGP1 HELLS ERVMER34-1 MCM6 NINJ1 ATAD5 CDCA3 UNG AGXT PHLDA2 NSD1 GTSE1 ENY2 CCNB2 COL17A1 UBE2S TRIB3 CDCA4 NAT10 CD109 IFI27L2 KIF14 ROCK2 DEGS2 UHRF1 SELENBP1 CD151 SAMD9 SDC2 PMAIP1 KRT6A CPVL TYMS AURKB FEN1 UBE2L6 SPTAN1 CLDN1 KNSTRN SACK1D BUB1 H3C12 TTF2 ATP2B1 CISD3 SPINK8 GADD45A CKAP4 CPB2 S100A4 IFIT3 USP9X EFNA1 VPS28 DST OXSR1 NFE2L1 CKS2 CHD1 MAN1A2 ASPM FGFBP1 SCGB1D2 TMEM265 MPZL3 MVP NMU VIM DLGAP5 H2BC5 CENPF REV3L AKAP9 S100A6 CHD4 CSF3 CHKA VTN MTERF4 HIF1A BRIP1 MSH2 LUZP1 TPX2 FLNA SFRP1 CEP55 BUB1B MKNK2 SURF2 ISG15 CDK6 UBE2C CAMSAP2 XBP1 TNFAIP2 BRCA1 BPTF DYNC1H1 CNN1 MT-ND5 GJA1 BDP1 DSCC1 APOE SLC3A2 ANLN TRIM26 HMGCS2 NUMA1 CST1 MYO1B TOP2A KMT2A XRN1 STX16 FIBCD1 MT-CO1 KRT80 TMTC1 PIMREG GINS2 IFITM1 PLK1 CRIP1 NEK2 CANX DDX60 ECI1 PSRC1 AKAP12 HECTD1 SPTBN1 SDC4 RGS16 S100A10 SPEN ASF1B PRR15 GAGE1 PRAP1 BMP2 ARIH1 SLPI RGPD5 PRRC2C TAGLN RAD51 RBM27 TNS4 KIF23 CDKN1A TMEM45B MCM7 AREG CDT1 CDC20 BIRC5 FXYD3 KIF2C KRT19 TTK CENPE KRT18 UBP1 ANKRD36 SURF6 DHTKD1 GAL GCLC MCM5 CDCA7 RFC3 CENPU NDC80

Column: 41467_2023_43991_MOESM4_ESM.xlsx-Sheet1-Unnamed_21
Caption: total, we determined 228 programs, with 2~8 programs for each cell line (Supplementary Data **1**)  Supplementary Data 1
Genes (195): RMI2 PTGES UBXN7 NUSAP1 DDIT3 DEPDC1 FAM162A CDC20 CCNB2 LY6K S100A16 MT-CO2 TRIM56 CDK7 SKIL BIRC3 NPIPB5 NFKBIB CLSPN HECTD1 DRC9 UNG GINS2 BIRC5 BAZ1B CKLF-CMTM1 PTBP3 PRSS23 WDR76 AURKA CD320 NFAT5 FEN1 DYRK1A PHLDA1 CRABP1 MCM5 KIF2C CENPF KIF18A CEBPG PKIB BST2 TMSB15A GAGE2E PRKDC KIF20A CALML5 MCM4 ICE1 CKS2 C17orf58 CD74 KDM3A KAT6B PITX2 EEF1AKMT4 GTSE1 UGT2A3 DICER1 ANTXR2 EIF4G1 RFC4 CENPU FOXA1 PCDHAC2 MDN1 GADD45G LDHA EPCAM IGFBP3 FBXO5 LCN2 GDA YRDC DIO2 H4C3 HMMR GLG1 CCDC186 CAVIN1 PRIM1 VPS13C CYBA GSN SMLR1 IGF2R DSN1 GTF2I CTH CCNF PLD6 IFI35 SRRM1 ZNF609 NEK2 SACK1D TGFBI LAMA5 FN1 COL1A1 HSPB1 MUCL1 TACSTD2 NABP1 SGO2 PPFIA1 SFN REEP6 GOLGB1 ACTG1 IER3 NUF2 MT-CYB IFITM2 IDS GAPVD1 CLDN7 ZNF593 CEP55 PLAAT4 AURKB DLGAP5 TK1 TRAM2 DDIT4 TPX2 LGALS7B FAM111A ZFP36L2 CENPA TPM1 IFI6 RPP40 ABCC4 PAK2 S100A9 CPA4 FOSB SAT1 HACL2 GMNN CDCA3 S100A7 HMGB2 LIMS1 KRT6B GOLGA8B AGR2 MYL9 CFLAR RBM14 SMG1 COMMD6 FAM111B AARS1 DUSP5 ANKRD11 LY6E CCNB1 BUB1B BUB1 MID1IP1 TNFRSF6B TGIF2-RAB5IF PCNA SAPCD2 SPTA1 ATAD2 TTC3 TMEM205 TYMS RABGGTB DDT CENPE MCM10 ANLN ATRX CXCL8 IDH2 BNIP3 CCDC86 CD70 ANKRD36 H1-3 IFITM1 CKB SLPI CDK1 TUBA1A ADD1 SMIM30 POLD4 HBA2 TRPS1
